Paper: PMC10534007 (part 2 of 3)
Gene lists read by software from the paper's tables and supplementary files (Rummagene). Names were converted to human gene symbols, whatever the organism studied; row order is not kept.

Column: Table_2.xlsx-S7_overlap_FB_up_B_V-518_common_elements_in_BFTC905_Fib_up_and_VM-CUB1_Fib_up
Genes (470): BCL7A PIM1 NKX6-1 DUSP5 TMEM38B TSPAN13 RAB6B KHDC4 HBP1 SLC67A2 RIPK2 PRRT1 COX6B2 KYAT1 SQLE LIF CLK1 LTBP4 MLXIPL C2CD2L ZBTB5 MED8 RBM39 YOD1 ENGASE PHLDA2 PRKAB2 RILPL2 TSLP RNF38 BAZ2A IFRD1 SEMA6B CCNB1IP1 ZNF639 COX7A2L GABARAPL1 MANF DDAH2 CLDN4 PGPEP1 FOSB HINFP UAP1 RAB3A JUND RPLP2 TMEM39A POLR1D BRF2 ERO1B NR4A1 VAT1 FAM177A1 HMOX1 CD55 TMEM182 MISP DUSP7 SEC31A DNAJB9 KLHL24 DMRTA1 GSE1 TNFSF9 SYNGR3 BTN3A1 RSRP1 INSIG1 KLF9 ZNF277 TMEM59L FAM174A PIP4P1 ATP2A1 TMED3 PIGL RPS25 KDELR3 DNAJC3 OCEL1 CYP51A1 RRAD NOCT MID1IP1 ARF1 AKAP17A TOMM7 ATXN2L PELI2 RHBDL1 HES4 SOCS2 PNPLA2 TRIM16 GMPR2 MZF1 ERP44 AMOTL2 NFYA HMGA1 KCND1 DNAJB11 ARTN LATS2 ETNK2 SRPRB PPFIA3 ARF4 BTG3 BCL9L NUAK2 CCDC9 MPZL3 SEC13 RGS2 IGFBP4 LCORL FDFT1 RASSF5 TP53INP2 TMEM167B JAK3 UBALD2 DNAJB5 LENG8 PER1 BBC3 HBE1 MZT1 YPEL5 CCNI SWI5 PSTPIP2 YIPF2 HSBP1L1 DUSP8 MCAM GDF15 LARP6 LRATD2 EIF4A2 CAMLG BCL3 S100A14 MAST1 ARL5B SIX2 MTHFR ABHD4 FBXL15 RPL28 IL18BP ALDH2 CYSTM1 CDC37L1 OSR2 RNF41 AOC3 HLA-E SPTY2D1 TVP23B PLEKHA3 PHF1 NECTIN4 SLPI FCGRT KDELR2 TRMT11 CSRP2 SLC7A2 ACAD11 PPTC7 SCML1 SH2B3 TFE3 EIF1 SELENOK APOE TIMP1 PLPPR2 ANKRD65 ULBP2 EIF1B TAF1D CARD19 ZNF341 HSPA1A LETMD1 GADD45B H2BC21 SLC31A1 SLC35A2 DUSP1 ARID3B PPP1R15B EML2 IL11 RND1 CNBP CRTAP C6orf136 GOLT1B KLHL15 ZBTB18 IGSF8 NOAZFP IER3IP1 MAFG CSF2 SRPRA INAFM1 ATF3 DDIT3 ARK2N STARD4 ZNF550 TMCC2 CALML4 MICA SQSTM1 PIK3IP1 BAIAP3 PROSER2 SPSB3 SH3YL1 POGLUT2 HABP4 PIM3 KMT5C MPST PTMA SINHCAF TENT5B TFAP2A GOSR2 EREG GPR173 RABGGTB TMEM101 GKAP1 MSMO1 FTL GGT7 SELENOM PRSS22 BTG2 GOLGA2 DNAH14 RPL31 GGNBP2 RSRC2 SLC25A27 C15orf61 MAP1LC3B MAPT WIPI1 NEU1 DRAM2 FXR2 NOL4L SIM2 CRELD1 CDR2 ZNF165 NHSL3 SNAPC2 SERP1 PGGHG RBM15 NR4A2 NTAQ1 COQ10B CCNO CADM4 TNXB ZNF143 ELOVL4 CDKN1A CGAS OSBP EIF5A2 RAB5B PANX2 SLC19A2 PPM1J CMTM8 TMED4 HSP90B1 NGFR TACSTD2 CCNG1 GLIS2 LDAF1 KCNJ14 CNNM2 AVPI1 CDC42EP5 PCGF2 DEDD2 BHLHE40 TERF2IP GEM CEBPB YPEL2 KCNK1 DBP SNAPC3 PNISR GATAD1 THAP3 AKAP8L KLHL21 TOMM20 CLK3 TMEM40 RCN3 OVGP1 MICB FOXO3 MKRN2 BTN2A1 RNASEK CD274 CD46 KLHL28 SRSF4 CDC34 TMEM269 RRAGD ACBD3 UGDH PRSS8 HSPA5 YPEL3 MAFF RNF39 TRAF4 ZBTB11 MSL1 LPAR3 PPM1K PJA2 PDE4A LDLR PDE4DIP ACSL4 SNAI1 DNAJC25 TMEM263 CCN1 DLG4 UFM1 KDELR1 FOXK1 TBC1D10A C1R CSNK1E TTC14 MICAL2 MISP3 RPUSD4 GCSAM PIM2 PLD6 GAB2 HES1 GAN FCHO1 TXNIP ISOC2 PPP1R15A HMGCR TSC22D3 PI4K2A SLC25A37 IRF2BPL VWA5B2 SGTB CYP27B1 TMEM50B GRB7 EEF1AKMT3 CYP24A1 FAM229A ZNF227 PLEKHH3 GPX4 NFATC4 SUGP2 CDK2AP2 TAF13 JMY TKT CRY2 TMED7-TICAM2 TMED7 LCMT1 SIX4 SAT2 HERPUD1 BRI3 GTPBP1 YIPF6 EFNA3 CHCHD6 MMP15 RNF19B SBNO2 KIAA1671 IRF6 CREBRF ICAM5 LZTS3 MAFK PI3 CCDC28A C12orf76 POLR1H ECE2 GBP2 POLR3D TNF CXorf38 PRRC1 CCNL1 MNT RGS10 ZP3 DHCR7 DENND3 ZRSR2 DBNDD2 SDF2L1 PNN OSER1 JMJD6 RAB33B PISD E4F1 NR1D1 BNIP1 RBM25 PAX6 GATA2 QPCTL SEZ6L2 AOC2 MARK4 WNT7A HSPA1B HES7 NGRN UBC KCNK5 ZNF581 CSNK2A2 PLK3 TIPRL ZBTB10 ECSIT RASSF1 C1QTNF12 HDAC5 ZFP36 CDK7 SAT1 SLC39A7 PRAF2 ZNF875

Column: Table_2.xlsx-S8_overlap_FB_down_B_V-463_common_elements_in_VM-CUB1_Fib_down_and_BFTC905_Fib_down
Genes (426): BRIP1 EGLN3 CASP8 CENPS NAT1 GALE C21orf58 HPS6 ZNF786 SPRYD4 DDX20 BTRC POM121C VRK2 CCDC125 THNSL1 TRMO MRTO4 ZFP41 BLM UTP20 PABIR1 POLR3C FKRP WDR35 BCKDK RIOX1 SDR42E1 ARHGDIB EFCAB11 INTS9 TONSL FBF1 HEATR3 GEN1 MOB3A NEK1 SCYL3 FAM111A FANCI PPFIA4 ANKRD13A TUSC1 TGFBRAP1 ESCO2 NAE1 TMEM63A TRPM7 DACT1 SIRPA VSIG10 ERCC6L ZNF608 MBTD1 JMJD4 PFKFB4 KIF20B ZFP62 DAGLA SUGP1 ELAC1 KCTD11 DENND4A TGM1 DGLUCY VRK1 MAP10 MCM2 EPS8 ZNF544 PTPRE EPPK1 ZCCHC8 H3C6 DARS2 ZNF41 KRT13 ZSCAN29 TRAM2 NR5A2 UPRT CHAC2 TTC22 ZNF75D ALKBH8 MRM2 CTPS1 ZNF780B ZNF572 ZNF302 ZMYND8 POGLUT1 LRWD1 TMEM102 CDC45 ZC3H10 KIF24 ERI2 PRR15 ZNF70 GINS4 PRMT6 PBRM1 EPSTI1 TTPAL GMNN FAIM ITPA CENPF IKBKE OVCA2 ZNF12 SYT12 GDAP1 HERC2 SH2D4A EPN3 TACC2 HOXA7 FAHD1 PTER IFT70A MLYCD ACOT2 SLC35B4 NPBWR1 NOL8 PRMT7 ZNF107 FER NCAPH ANKRD26 DDX52 C1orf74 AMMECR1 KAT14 ZNF480 ACE2 ZNF180 RAD50 ZSCAN5A MAML2 TNNI1 TMEM45A EPC2 OLFML2A FAM111B PAGR1 MEIS2 FLG RRP15 DRC9 ASPM C1orf116 IGFBP3 AGFG2 AP4E1 CPTP CCDC88A IFT54 TELO2 APPBP2 EFNB2 FPGT CCDC71L CBX5 FJX1 SLC43A3 GINS3 PAFAH2 PPP1R3C ERCC6L2 CIP2A ARHGEF10L TRMT10C PIGM DHFR2 CDC7 FBXO9 UTP3 RAD51D SYTL2 QTRT2 WDR73 TEPSIN ARSI TCF19 EID2 B3GALT5 TRAK2 GINS2 MLH3 SOX2 WDR76 ZNF512B BLOC1S4 AIMP2 TK1 ZBED5 LCMT2 EDARADD RMI2 SLC19A1 MAML3 SPA17 MCAT SYTL5 RAD51 ARNT2 ZNF189 CCDC71 OASL ZFYVE16 TCTA SLC35B3 NCOA5 ANKHD1-EIF4EBP3 PITPNM2 HELLS ANKEF1 SCAND3 DCBLD1 OAS2 CEP295 NIPAL1 EXOSC2 HECTD2 PPP2R1B REPS1 SLC38A7 ZNF181 PTPN21 TIPIN OFD1 SUOX LFNG CHMP6 BRCA2 ERCC6 C21orf91 MTG1 C2orf42 HEMK2 RRP1 ATR FAABTP F8A1 AP5S1 PTPN13 SOWAHC TJP1 PDK1 HRH1 ANGEL2 AGGF1 PXMP2 DDX28 DNAJC30 PARP8 IL17D C8orf58 AFF4 ARL14 PRAG1 IFT56 TRAIP TYW2 PARP9 ZNF594 RBL1 GJA1 ACP2 IVL TCAF2 PFAS MX1 DNAJC11 MCM10 IL17RA TYMS SLC35E3 TM2D2 ALDH16A1 PROB1 CRYBG3 EXO5 PPP1R3G ZKSCAN7 ADGRF4 PYCR3 BCL11B NUTM2A POLR3B SLC35G2 TLR3 TRMT61B SPDL1 ZBTB9 CTAGE15 CHAMP1 TNK1 CARMIL1 ZBED8 SAMD12 CEP41 TRANK1 RPP25L DOCK7 SANBR STXBP5 AP5B1 GINS1 GPR39 ZNF780A EXO1 MT-CO3 CEP162 TMEM185B B3GLCT XRCC2 CLN6 NCAPG WBP4 PLRG1 CAVIN3 DOP1A ATOSA ZMYM4 SLITRK6 SMC2 EOGT B3GALT6 POLE THOP1 APC PLEKHG2 HAUS6 MOCS3 GTF2H2C TAF6L SLC27A4 NSMCE3 ENTPD5 RELCH CASKIN2 COG2 POLA1 RTN4IP1 TADA2A PEX3 CLSPN TMA16 SPC25 EEF2K FERRY3 MED18 PCDH7 SLC9A8 ZNHIT2 POLE2 GJB5 NCAPH2 MYO5A NEK3 PHRF1 BRF1 STIM2 LIAT1 LYRM7 PKD2 HERC6 ABCA12 CA12 FGFR2 SLC30A6 JRKL DMAP1 CNKSR1 IFIT2 NHLRC1 UMPS SCRN3 CASP6 LRRC45 PDF SH3BP5L RFC2 STX18 CPLANE1 DCLRE1C DYNC2I1 RPGRIP1L SMC1A PARS2 R3HCC1 SKA3 POLR3H AMDHD2 DOLK ATP7A FOXRED2 HYLS1 DNAAF9 PCMTD2 FAM114A2 IKZF2 PTPRB TBC1D31 ADCK5 DISP1 TRIM21 ACOT11 NUTM2D ZNF830 TIAM2 SLC8A1 SRGAP1 LANCL2 EEFSEC EPOP ZNF362 CDK14 FANCD2 POP1 WDHD1 CENPK

Column: Table_2.xlsx-S9_unique_up_FB_V-703_elements_included_exclusively_in_VM-CUB1_Fib_up
Genes (605): AJM1 TPRN CDH15 BTG1 NR1D2 CLK4 RAB40C S1PR1 TRAF1 CXCL16 LGI4 SACK1G HYOU1 TMEM178A PDZK1IP1 GAP43 TRPC1 CD74 CD82 SH2D3C SPHK1 ZNF420 FAM24B CIART NIPA1 FCHSD2 PLPP5 PARD6B PLPP3 TGDS JUN NFKBIA TMEM214 PLD2 TUFT1 FBXO44 RUSF1 MANBA ABCG1 WDR83 HSD17B14 FBXO2 CDYL IGFBP7 HTR2C TBC1D3L G0S2 SLC2A4 PTGFR CPEB2 RBM11 N4BP2L1 STN1 DNAJC4 PDIA5 CACNA1F ARSK ZNF652 HLA-DQB1 TMEM42 SECTM1 SLC17A9 PDGFB USP2 CITED4 BTD ST3GAL3 SLC12A7 WDFY1 POPDC3 TTC39B ADM SLC50A1 LAMB1 PLAG1 RAP2C SEC24D TLE3 PRSS36 CAPS NFKBIE TMOD1 CASTOR1 ZNF805 HBEGF NFKB2 TMEM178B GIPR RAB3D ELOVL1 GPSM1 LIX1L ELL3 PADI3 ECE1 NLGN2 KREMEN2 CUL7 RELT CANX ZNF331 MPC2 ANXA6 CREBZF ASIC3 IL15RA PPP1R27 LAMB3 SMCO4 SLC26A11 STARD10 FBLN7 PARM1 MERTK WDR27 TNFRSF10A ITPRIP LST1 CRYL1 SCRN2 RAB26 TMC6 SHB PEX13 PLCE1 CREG1 INAFM2 DYNC1I1 COPG1 ZNF692 SAXO4 PGM3 GLS2 ARG2 EIF4EBP3 NINJ1 B3GAT3 ALAS1 GFPT1 TBKBP1 PDE2A MARCHF2 GDI1 MAGED1 POLG IL1B SMIM29 CBX7 DNAJC6 SEC24A DOCK4 CACNB3 TNFSF12 GPR176 STXBP1 METTL21A ZNF337 E2F5 NUCB2 ATP2A2 PKN1 TRIB1 LURAP1L LRP11 UPK3B PLEKHH2 MORN4 TFPI2 DLG2 MT1F BKGD ABCB4 FAAH2 RAB4B MARCKSL1 G6PD GPR157 TNFAIP3 ZNHIT3 PHF24 ELL2 TAPBP VAMP2 TMEM8B EFHD2 NRN1L SLC26A6 CRAT POLM CD276 LMTK3 IFITM1 GPR20 RTN2 FBLIM1 MB21D2 EPB41 TINCR TAP1 REL RASA4B PROCR TPRA1 POFUT2 HCAR3 PDIA4 QPCT FLYWCH1 KCNS3 POU6F1 COQ8A HSD11B1L MAP3K21 AKR1C3 CTBS UBTD1 PTPRF GCH1 RAB24 PDXDC1 RHCE NELL2 B4GALT1 ZFAND3 RNASE4 GAA SYVN1 GID4 SERPINE1 MEX3B ZKSCAN1 PPIC VWDE SACK1E NUDT2 IGF2BP2 DUSP16 NME4 ITPKB PLAU SLC11A2 MTMR4 ADORA2B PLEKHG6 CA11 GGT1 KLHL36 COL7A1 XBP1 JSRP1 BSPRY ACVR1C RFFL AKR1C2 MAPK12 VSIG10L TRIM29 TRIP10 SAA2 CNTNAP1 ZBTB41 MAMLD1 RGL3 EPHA2 ADAMTSL4 RASA4 PSPN FKBP10 KCNQ1 C6orf15 FAM131A DIRAS1 NFKBIL1 CD40 GPR155 TIMM17B LNX2 SPARCL1 THEMIS2 SESTD1 ZNF678 MAP3K8 LYSMD1 ITPKC ATG4D RELB RNF225 CORO7-PAM16 VPS37D SAA1 SAA2-SAA4 KDM6B STX1A TRAF2 BEST4 ZNF697 ELMOD1 APOBEC3D PSAP YBX3 CAB39L KLC4 PIK3CD GZF1 TMEM86B MAOA ARIH1 S1PR2 LMAN1 GPX3 STX5 CD68 LIN7A CDKN2D MAGEH1 OSGIN1 RNF208 NUAK1 SUN2 SRCIN1 NHS CCR10 HLA-A PDLIM4 CEP44 GAD1 MELTF ARHGAP19 C17orf107 DLGAP4 IL32 SLC41A1 IGSF11 SHOX2 MST1 RNF44 ZMAT3 PLAUR SLC7A6OS MLLT3 MMP14 DNAH17 MIEF2 TMEM225B RRAS SQOR TMEM200B HAPLN3 STX1B CLDN11 COL9A2 RTBDN TCEA2 FHIP2A HFE SEC61A2 NME3 HMGCLL1 NOTCH3 ARRDC4 ARHGEF17 ADAMTS13 MFAP2 DGAT2 KRTCAP3 ZNF74 BLTP3A LRRC8B TMEM265 CDKN2A RGMB CCDC69 MT2A MAP1LC3A GALK1 C3 ELOVL7 FAM117B TMBIM1 ARID3A SLC12A4 LHFPL6 SLC6A9 CDKN1B TEF FAXDC2 SESN1 MTX3 ZXDB LGR4 EBI3 ZNF134 FGF5 NECAB1 FGD6 OCRL HAGHL PRX KLF11 NRG1 SMAD3 P4HTM PCOLCE SFT2D3 SLC17A5 ZC3H12A PHLDB3 KPNA5 CFAP45 ASMTL GALNT3 IL15 TNFRSF25 BAHCC1 PPP1R18 ANO8 KAZALD1 ZDHHC24 TMEM171 MYDGF NEURL1B CD14 LAMC2 ADPRM SYNPO CALU MTSS2 TRPM4 TEX19 TGFBR3L SLC25A23 TMEM91 WBP1 EMP3 ADAM8 TMEM9 MKNK2 POLD4 PTAFR BET1L MAMDC2 CAMK2D FNBP4 ANKRD18B TENT5C SYCE3 LRRC32 CTHRC1 CRACR2B ADRB2 ISYNA1 ST3GAL4 COL16A1 NUCB1 SATB2 AKR1C1 SLC67A1 EZH1 ARL8A HLA-C WFDC2 TNIP1 RNF215 SLC16A2 CCDC88C EPHX1 HLA-B ARHGEF19 PLA2G4C SLCO1B1 DNASE2 KRT16 HLA-F FZD5 TMEM205 FXYD3 TMCC3 C9orf72 F11R BTN2A2 POLL COL27A1 ADAM11 TBL2 PLEKHF1 IFNGR2 ACSS3 PHF21A ZNF766 MAPK8IP3 EXD3 PRPH2 TXNRD1 TESK2 CBARP DTX2 TMEM132A TOM1 APOBEC3G STX3 ST3GAL1 TMC4 C22orf23 TRIM8 RASGRP2 DRD4 FAT2 PML PLPP1 MTMR11 EPAS1 PDGFRL HSPG2 SYNGR2 LCN2 SOD2 SLCO1A2 PARP16 SRXN1 TWIST1 FKBP14 RUSC2 SMARCD3 FAM89B LYSMD3 TGM2 CALR NEDD4L GRAMD1A AQP7 IFI27L1 SLC46A1 ACVR2B HELZ2 FAM193B KCNAB2 CWF19L2 CPD ATOSB STK11 LEMD1 REM2 TNFRSF10B IL1A DMPK TTBK2 GLDN YIF1A RHOF SGSH ALKBH7 TSPAN9 AP3S2 SAMD11 LONRF3 MKRN3 LTB PPM1M CDKN2B UNKL ARL1 NECAB3 MMP24OS TXN TLE1 AAMDC C2 TPBG SLC6A15 PEDS1 PYCR1 FAHD2B LONRF1 ATAD1 EDN1 TET1 KRT80 AZIN2 RFNG MTSS1 CDK18 MFGE8 PRSS21 TINAGL1 CMIP FAM219A SNAP91 MMD NDRG4 TRIQK DNASE1L1 GOLGA5 RHCG EFEMP2 IL6R CSRNP1 ARFGAP3 SEMA7A CORO6 TCP10L MT1X BMP2 ZBTB25 IQSEC2 HINT3

Column: Table_2.xlsx-S10_unique_down_FB_V-591_elements_included_exclusively_in_VM-CUB1_Fib_down
Genes (520): YAE1 TIMM8B NOP56 ATP6V0A2 VSIR ARMC6 MSTO1 FGF2 EIF4EBP2 CH25H ARPC4 MMP10 EPHA3 MAOB GRIP1 ADAT3 HMGB3 FLVCR1 KCNMB3 ATPAF2 KCTD15 JMJD8 STK36 ANK2 ABCB8 TNC CROT GPER1 QTRT1 SLFN12 SH3RF1 SEMA3A SRSF10 RSAD2 ZNF117 TRNAU1AP KAT2B DNAJC17 RB1 EGFL6 SGO2 PKIA FANCA PGBD2 WDR77 C19orf47 L3MBTL2 SYNC GALNT12 CXCL11 ATL1 AIM2 RTP4 PCDH20 LBH CCL28 MMP1 ARMC7 IPCEF1 E2F2 ANXA10 SLC16A12 CDC14A EBNA1BP2 N4BP1 STARD5 MICU2 CUL2 ARHGEF4 TMEM47 RPGR NDST3 DZANK1 FRRS1 FGD3 RBM10 TNNT3 ZNF367 COA7 SERPINB8 ADSL FAH MAGOHB PSMG1 VMA12 SLX4IP ZNF512 LRRC40 PAK1IP1 IL20RB SAMD15 CXXC4 TTC1 MFSD1 SNX18 PSCA CALM1 ARHGAP39 RAB11FIP2 SEH1L RAET1E DUOX1 DRC3 HENMT1 ISG15 HOXA6 IFNE HR HEY2 SFXN5 SYNE1 NOL11 PLAAT2 MTHFD2L PGBD1 NDC80 ACTB ATF5 SERPINB13 LSS ALPP DUS3L SHQ1 HYAL3 HMGB1 IFT74 TMEM117 NUP42 KIAA0825 PMVK RTKN2 BLK MCOLN1 CACNG4 WDR4 IKBKB STARD7 UBXN11 HAPLN1 PRIMPOL GLIPR1 MLKL CENPP KRT19 EED SLC37A3 H3C14 METTL1 GGACT ALG1 PCDH18 NETO2 CALML3 WWOX LXN KIF9 FAM162A PBLD INPP1 AP4S1 SHOC1 SPDYE2 HIRA SCN3A ZNF704 AP3B1 CRIP2 CFAP251 ABCA1 MBNL3 CADM2 PIH1D2 TRPM2 ACSL1 SLC43A2 GPS2 STXBP4 RSU1 PIK3AP1 MIPEP SRSF8 BBS1 AP1G2 UTP14A GJB6 TOPBP1 KCTD1 COMMD4 FOXL2NB LMBR1 ENOSF1 PLEKHF2 C2CD3 DOCK8 CYP2W1 RPAP2 RNFT1 SHROOM3 PECAM1 NAPEPLD BTC PUS1 MT-ATP8 FGF19 LIPH PHACTR2 FAM81A PCNT MYRF BORCS8 NT5DC2 TRMT61A CSTF2 SENP8 A4GALT SPRR1B C11orf71 GAS2L2 SHROOM2 PRTFDC1 HGF TRIR STAMBPL1 TIGAR TFPI TMT1A EDAR DNM3 FOXL2 ZFPM2 PFKFB3 GDPD2 SFMBT1 WDCP RHOBTB2 SKA1 NAP1L2 NXPH4 FLI1 CPA4 LTV1 ARL6 PRKAR2B UBE2D4 WDR19 PKNOX2 TXNDC9 TP53AIP1 SERPINB2 HTR7 RMDN2 THAP10 PTPRZ1 MAGEC1 SLC38A4 BANK1 BRMS1 ABHD11 CMTR2 DHX37 TMEM237 MAGI2 TCHP BIN3 NEK11 RRS1 ALKBH3 NCALD TOM1L2 NLRP2 GABRQ BNC1 WDR90 CNOT10 ZNF219 E2F1 FGD2 MARS2 MPP7 GLMN TBXAS1 IFT88 CEP290 NME1 PLAC8 CD93 SCGB1A1 TP53I3 FGF12 CCDC152 TMEM52B IL20RA SRBD1 PDGFD ZNF214 CDC42BPB JAZF1 RAB27B ZDHHC21 CD83 TOE1 B3GALNT1 SDC3 KITLG SCARA3 DAPK2 RNF115 FOXM1 USP11 MAB21L3 ARID4A STEAP4 RASSF9 STC2 SIK3 CXCL10 UFSP1 KIF13B CD24 SPTBN5 PDSS1 SCEL BORCS7 FOXQ1 LSP1 BBS12 PTHLH KLHL30 SIGLEC15 TBC1D8 GPR153 RPUSD1 PTPRS S100A3 TNNI2 TRIM34 CAVIN2 TRPC4 MMP13 IPO4 CTXN1 PLCG2 SETMAR CYP26A1 POFUT4 TRMT13 TRA2B CCDC89 VILL ITGB8 IRAG2 HNRNPAB TMEM250 ACTRT3 ZNF860 NEMP2 THOC1 OXCT1 XAF1 MCM7 CENPI ACTL10 WNK2 PHLDA1 DLK2 HEATR1 CDC16 CXCR2 MPDU1 MANSC1 MDGA1 TP63 AEN GPR85 ZNF75A PPP1R21 NOL9 CDC6 CACNA2D1 MUC1 PMS1 NMI ANAPC15 PLAGL1 NDOR1 FNDC3A IDO1 LAMA4 GJB2 CPSF3 SFXN2 HES2 OAS1 RRP7A L3MBTL3 DHRS9 CNPY4 PI4KA MT-ATP6 INPP4B ADAMTS15 ILKAP GPATCH4 MYO5C NUCLEOLIN FBXO25 TBCEL DNAJC28 PRKAR1B KIRREL1 TEDC2 TUBA1B MMACHC PIK3CG CCDC18 GFUS PHETA2 SMARCA1 KRT17 SLC39A10 AKR1B10 MRPL15 SETD4 FIRRM SRRT SPOCK2 H4C8 VSNL1 CUL1 C16orf54 INKA2 SUSD1 PARPBP CCDC87 ATP10D SLC2A13 HOMEZ SCN9A IFT81 IRS1 CSPP1 RBM45 PSMC3 GNG11 MEF2C MAP2K6 NEB MELK ELN LYPD1 MYADM KLLN EEPD1 DUSP6 SPAG1 NAALADL2 RAI1 IFT22 C5 RUVBL1 RECQL4 ST6GALNAC1 LYSMD4 COMMD1 SCLY SYT15 TCHH MRPL23 ARHGAP42 NFRKB GPI GTF3C6 SHCBP1 ZNF425 MRPL1 USP34 RHOU PKP1 ACOT1 ANXA9 OTUD6B GPRC5B ING3 NOP14 KRT5 SGK1 CEP112 MDFI CACTIN BARX2 RAB15 CCNE2 ENTPD3 BUB1B CC2D2A DNAI4 ERAP2 PLGLB2 HERC5 NASP MAP2 AMIGO2 ZNF112 DHRS1 RCSD1 MTBP CFAP54 SLC37A2 ROCK2 DDX31 SHANK2 METAP1D FUT1 TTC12 CAMK2A SPDYE3 ZNF782 HELQ MALT1 CA2

Column: Table_2.xlsx-S11_unique_up_FB_B-1188_elements_included_exclusively_in_BFTC905_Fib_up
Genes (1084): MFF RPLP1 MLF1 CALM2 TBC1D17 CCDC88B CA5B SLC25A44 MTO1 A1BG CLEC4A MRPL32 SCML2 BICD1 EIF3A PAX9 UBE2R2 IER5 SLC14A1 RMC1 LMO4 CKS2 DNTTIP2 RBM18 PLEKHB2 MED26 CCNE1 MED21 ID4 SCAI SNURF CCDC12 ABHD17B NRG2 GPCPD1 TVP23C-CDRT4 SPON2 SLC25A5 FUBP1 TEKT3 ACOXL SCN4A RNF114 PTRH2 SEC61B RBM14 ATAT1 RPS19BP1 EBPL MEF2D RPL22 SLC25A30 HECA FST XAB2 CHP1 UGCG GDA MRPS24 RAB25 LSM12 ATP6V1G1 DCAF1 C1orf174 SNX5 LRRC8A ATF7IP MRNIP BICDL1 FAM117A RAPGEF3 HEBP1 FLOT1 CD70 IRGQ GRPEL2 C19orf53 PDLIM1 RUMY4 SF3B6 RNPS1 C1orf210 KCNH2 RPL23A RPL26 KRT18 EEF1A1 ZNG1A SLC25A29 ERVV-2 LSM7 STK39 P2RY11 PRPF38B ZNF483 OXTR PGAM5 H1-2 EXOSC5 COPB1 ZBTB46 GAR1 GRAMD2B MUC2 ZNF460 RMP64 NUB1 HSPE1 LIN7B ZCCHC7 PAQR5 USF1 NUFIP1 SYN1 CDKN1C TOMM5 ZNF823 SS18L2 GATA6 CEP85 MRPL2 DDX10 GPBP1 ANKRD13B ZFTRAF1 ASGR1 GFER GATAD2A HCN2 SNU13 DPM3 CISH CCND2 YY1 SLC25A36 DDX47 ZNF580 RND3 NPDC1 CPAP GATM HOXA1 LIPE RPS16 KLHL2 MAP3K13 UQCRB ALKBH2 PAM16 LMTK1 MAP3K12 RPS13 RBM27 PIGF FDPS NOP16 NCF1 S100A6 RALBP1 DCUN1D3 PPP1R1B CCBE1 ODC1 VAMP1 MON1B SYT13 TLX1 C2CD4C GPR3 PLLP ZBTB35 COX16 HTRA1 LIN52 SAR1A CCDC59 ATP6V0B DHPS KISS1 CRYAB ANP32B NAA15 MPHOSPH10 H2AC25 SRGAP2C ACTR3B DOLPP1 EIF4E SRPX ZPR1 FUT5 ETV3 SLC25A20 TJP3 KARS1 RPL18A USP39 UHRF2 HAPSTR1 MTHFD2 ANAPC10 SREBF1 RPL24 CTIF ENTPD7 LCAT EIF2S3 THBD LITAF SMNDC1 PRPF3 KIAA0513 AMD1 RPL10A NCBP2 FEM1B CHRNB1 RAB5A SEC61G MUC3A PRDX6 TIMM17A LTN1 ZNF569 ACAT2 GNL2 SBDS NBDY GOT1 SNTA1 PTGS1 BLTP3B NRARP RPS12 ZKSCAN8 GTF2B PMAIP1 TAGLN PEA15 DERL3 BAK1 SSUH2 ZFAND2A CD9 RPL29 H2BC18 C12orf57 LTA4H SIAH1 LCE1E HPCAL1 RPL5 GCOM1 RBM22 JPH3 DELE1 EPHA8 YES1 RPL12 EARS2 HYPK SEMA4G RBM7 STK3 GFOD1 CCSAP SPATC1L ZBTB43 HOXA9 RGS3 FXR1 TBX1 RPL38 NES CLYBL ING1 NOB1 RPS29 CNST SUMO4 HSP90AB1 NAA16 CHCHD10 USP36 NRP2 MYLIP ITGB2 CYB5A HSPB1 PIP5K1A ARGLU1 C1S SLC16A1 VGF DYRK4 MIGA2 NFE2L2 NUPR1 PLCD1 MOAP1 MIDN ZMYM5 PRTG CREB3L3 CLASRP SLC44A4 ZDHHC7 GADD45G ARMCX3 LAMTOR5 TMEM183A ELOF1 ZNF787 JPT1 RDH11 MYL6B TCAP EMC7 SRGAP2B HNRNPDL ZNF296 NFKBIB SOCS7 ZNF695 PSMG2 CNOT6L GOLPH3 SRRM3 RPP21 TRA2A SMIM3 PMP22 TMEM52 KRT10 PHF21B GTF2F1 NUDT16 PWWP2B METRNL PTS NDUFS7 STX10 ERF DDX49 PQBP1 HSPD1 IFT20 ADSS1 RAB14 CIAO2B PTGES3 BRD2 SUGT1 S100A13 STIP1 CNKSR3 RANGRF FBXL16 CCNA1 RPRM RNF168 SOCS5 MVD SAFB2 SAR1B PDK4 RNF144B ADIPOR2 TDRKH SCNM1 TPRG1 TMEM11 HRK IKZF5 FLNC HMGN4 MBNL2 RAB1A MTFR1 COX7C SMIM20 JDP2 AHSA1 BEX2 EIF3M GOLGA3 RPAIN FBXO45 FBXO17 C1orf52 TIMP2 NOP2 ZNG1E N4BP3 FBXL12 FAM174B S100A4 TIMM9 IER5L COQ10A ZNF230 RTRAF SART1 SLC16A5 HMG20B TPT1 UBB ACYP1 AIRIM COL23A1 RPL35 SERPINF1 CDC42SE2 FHIP1B DCAKD CDK20 PHF5A SBSN ISCU CHST6 RPL11 VAMP5 GTF2E2 DHDH ATP1B2 DNHD1 GADD45A NACA HIC1 TMSB4X ALYREF CLDN16 ZNF598 SLC25A33 NAP1L1 GCAT IFITM3 MCTP1 PACC1 FOXO4 PPAT ZNF222 ADIPOR1 IL18 KRT86 GSDMB PCGF1 RAB3IL1 P2RX5 TOMM6 NEK2 CRIPT CKS1B SLC22A31 UVRAG H1-0 CARMIL2 PLK2 RPL10 ITGAE DPP9 ARFGAP1 WHRN ID2 RAET1G TRIM23 HAP1 HSPA8 NAALAD2 PNO1 ATP1A3 REEP2 FKBP4 BCL6 RPL36A TBC1D15 MARCHF5 NSA2 KLHL11 IMPDH2 CKB EDC3 CALCOCO2 DLX2 RPL8 POLE3 TAF1A GTF2F2 GPRC5C SRA1 HOXB8 IGF2 MYNN DPH2 ZNF516 SIGLEC1 APOL2 NCK1 RPL7 LSM3 RPL37 RPL22L1 SMAD5 RPS3A PALM2AKAP2 RPL36 JTB HYCC2 NEURL1 ELL EIF2B2 LAPTM4A SEMA3B DUSP10 IFFO2 MAP1LC3B2 RUMY3 TRIAP1 KRT81 SLC25A25 EFHD1 GPX1 LCN10 TRAPPC6A ZIC2 EPHB3 PHF13 ORMDL3 SLC25A38 PRR36 DDX21 PDHX HOXB2 AIP SIAH2 TNFRSF6B C9orf78 RPL14 ZFP36L2 SMN1 MROH6 BCAR3 CAMTA1 TIAL1 EGR1 SPIRE2 ZYX SOCS3 RPL27 PUS3 GTPBP3 PHKG2 RPS21 CTU1 TM2D1 S100P LRATD1 WNT2B LIN7C ALKBH5 RPL4 SEM1 ISL1 TRMT112 ERG28 ZNG1B CRY1 KLHDC8B OTUD5 SF3B1 ZNF670 EEF1D B4GALT5 RPS8 SEC14L1 RNF19A RUNX2 CYP26B1 EGR3 PPP1R14C SRP19 GM2A H2AC6 ABCD4 AMN1 PRELID3A MCEE DNAJB1 LARP1B CEPT1 SDHB AK3 BOD1 HOXB9 NUFIP2 COA6 FOXJ1 ZNF668 PDP2 PPP1CC MIA3 ELOA RIMKLB RNF7 MRPL55 MAPK15 DUSP2 SLC38A12 CEP57 NXT1 SLC39A9 RGCC NDEL1 PBX4 TSPYL2 ANKRD10 SDE2 MOB2 POMZP3 EIF3H HAUS2 KIF21B FAM8A1 ETHE1 NDE1 RBPMS2 WIPF3 LCA5 DENND1C CHCHD2 COPS2 EIF4B IPO7 MRPL33 DCAF13 PPIH RSL24D1 PDGFA KRT15 DNAJA2 ZBED6 CBX4 CMSS1 FAU CYCS PFDN2 RPL34 EIF3E EFCAB14 TMEM41B RPS14 CAPN12 PFDN4 RPS27 RPL27A LARGE2 SRSF11 HSD17B7 NUS1 GNL3 LAMTOR3 ELOC RPL35A SFN MSANTD4 MEIS3 THAP1 RNF2 ZNF529 PALM LYRM4 NSUN4 BEX4 ZDHHC18 ELOVL5 TCEAL9 BEX5 ETV5 SNAI3 SPDEF ST13 ZNF182 TBC1D23 PRPF39 SBK1 COMMD6 TCP1 EEF1E1 URI1 EBF3 CYP1B1 YKT6 MORF4L2 PPP2R2A RBP4 ALG3 RINT1 U2AF1 ELP5 METAP1 SNPH TOP1MT BCAS4 WHR1 SEC23IP ZNF785 RPS15A IDI1 IL33R BCL2L1 NRBF2 NIPA2 C3orf52 CCDC186 NRXN2 SH2D3A KCNK6 PTBP1 MOSPD1 KCNC4 ZNF263 RTN4R TMEM97 PAQR3 HMGCS1 CEP85L LGALS9C TIMM10B SHPK CRABP2 RNF138 SMIM26 PIGA BSDC1 RLIM YAF2 ARL17A ELK1 SULT1A4 FOXN2 ATG101 H2BC12 DR1 RUMY2 ADAT2 TC2N GAST IL12A ST3GAL5 UNC13A GATA3 CELF4 OVOL1 WDR47 TUBB2B MOGS RPS2 SESN2 RPL7A CCN2 EBF4 RP9 RPL9 PDCD2L ZNRD2 PNPLA8 PTGES RPS17 NUDCD1 RUMY1 FSTL1 CTU2 RAB2B PAWR OSTC DNAJC2 TFB2M MMUT TDRP ATP6V1A HSF2 STK17B AK6 MAX GJB3 CLDN10 OLFM2 RAB11FIP1 DNAJA1 MED20 PHLDA3 CSGALNACT2 RPL18 FGFR4 IL23A SUMO2 PTP4A1 GPX2 RPS11 STOM NUDT4 H3-3B BRSK1 LENG1 SSTR3 RASL10B RARA TRAP1 C2orf69 COX14 ZNF394 CACYBP RPL3 TTC9C CHCHD3 METTL9 SLC39A3 RPL39 NMT2 FBLN2 ZNF184 RAB9A GDAP2 ABRACL MRPL34 ORMDL1 AREG MED10 UBE2B PRKD2 NEU3 YWHAG NMNAT3 NPM1 RPS18 DDIT4 RSAD1 ATF4 TXNL4B ANKS3 DESI2 SET CMBL KLHDC10 SSR3 DNAJB2 SALL4 PRPF18 ALDH1A3 MMADHC RASGEF1A AMN TRIM35 TRIB3 RBM19 SC5D PLA2G3 LPCAT4 ISL2 KLF16 SRP54 CEP97 POLR2K ACSS2 FOXK2 MRPS34 PDE10A SDHAF3 CFDP1 UBE2S FOSL1 HBA2 LUC7L3 DXO SUSD3 ZBTB8B CCL26 PPP2CB EIF1AD H2BC11 ZBTB49 SYF2 STX16 BCOR POLR2C SUMO1 MIEN1 RPS10-NUDT3 SLC71A1 TIPARP DOHH RPS28 OSGIN2 EIF2A FHL1 SENP5 RPL19 SLC17A7 CLDN1 NPRL2 BRIX1 PRP4K ZUP1 TNFRSF12A STT3A EEF2 CMC2 KRT8 OAT BCAM TMEM221 C20orf96 SPIN4 FHIT ZNF576 PSMC4 CPZ KIAA1958 CLDN3 RPL30 ACSM3 IMP4 FUNDC2 PDLIM5 ODF2 RASD1 PRELID3B DNAJB6 HDIP1 DYM MAN2A1 DNAJA4 ANKRD13D CSNK1G3 RMND5A COX10 DNAJB4 NOP53 CCNJ AFMID CAVIN1 RPS24 VASH2 SERTAD1 RWDD1 RPL17 DDA1 GPC2 LIPG MCU ST6GALNAC6 OTUD1 ELOVL6 ADNP2 CDCA5 CLDND2 ASB3 SLC22A17 IP6K2 MASTL PDRG1 GABARAPL2 CUTA HNRNPL CDH23 SLC3A2 UBP1 KCTD5 BAG3 MEX3C TNNT2 ARMCX1 COMMD10 NUDT11 MRPL18 EIF2S2 UQCRH ALDH18A1 SH2B1 GPRC5A NPW VDAC2 RNF103-CHMP3 NKX1-2 GATC ZNF586 ZFAND1 MRPS26 LRRC4B DLC1 DERL1 MLX LSM2 SPINDOC IGBP1 PDXP ASPHD1 TNNI3 NHEJ1 RAB4A CREB5 RSL1D1 YARS1 SERPINH1 RPS19 PPIG TRAF3IP2 CLCF1 THOC3 PROM1 RPL13A PAIP2B HSPA6 ODR4 SCN1B PTPN2 ETNK1 RPS9 CLCN6 MUC5AC PGF DPH7 DDAH1 ZNF513 FAM43B GLUD1 JUNB ZNF8 SMIM7 FGFBP1 NDUFAF2 RNF5 ARC RPL32 CHORDC1 YRDC MRPS35 H2AC8 FAM221A EBP CDK1 B4GALT3 HSPH1 AKT3 CCDC112 GOLGA6L9 UBFD1 CAPRIN2 TRIM11 CPLX1 RBM44 PFDN5 RPS23 VCPKMT BOLA2B RAB5IF GLRX5 GALR2 CIRSR CDH24 DGKE SERPINB3 KCTD7 MAP1S AQP3 RPL13 OXNAD1 IFITM2 UBE2L6 MMP23B TMEM135 IER3 NAPB DCP2 ZNF496 IFITM10 SMIM10L2A ZNF593 SMOX SLC9B2 UBE2M RAB3B SCD BEX3

Column: Table_2.xlsx-S12_unique_down_FB_B-1390_elements_included_exclusively_in_BFTC905_Fib_dow
Genes (1292): IFI35 ZNF613 KLHL22 ZNF837 HMGXB4 ZNF287 DPY19L1 RANBP2 SEMA5B PIGQ ANXA4 ZNF441 CLASP1 IGF2BP1 INTS5 TSHZ2 PLEKHM1 BOK MTRES1 PCYT1A LRRC17 WFDC3 CPT2 BCAR1 STMP1 HEG1 ZNF22 KIN DET1 ZNF502 VEZF1 MED16 SLC66A1 USP37 ARPIN BDP1 SMUG1 ZNF681 RTL8B PIGW RPP38 HMBS SUZ12 SLC35F5 COL5A2 ENDOV GPAA1 ANGPT4 MAF TUBB4B FNDC3B QSER1 RMI1 CEP19 RBBP6 SOWAHB APAF1 ARID2 SMURF2 FSIP2 ANKK1 KRI1 EXOC8 TREM1 SLC38A9 STEAP3 TSSK6 ZBTB39 ZNF646 NPAT APH1B ZNF84 RAI14 GATD3 ZNF737 STOML1 TMEM209 HMGCL PLXNA2 ARAP3 ZNF891 SLC60A2 CHM PHKB ZNF185 GMIP PKP3 VANGL1 ERMARD FANCL RAPGEF1 ABHD16B IGIP FDXACB1 CCNF USP27X RPUSD2 MGA SETBP1 CYB561D1 HDHD3 CYB5D2 ZNF708 PIGC NEK4 FBXO34 ZNF334 MTCL2 AARS2 PCNA MYO16 GMEB1 MAU2 EME1 HOOK2 ZNF585B SVEP1 HOXB13 DNAAF2 LETM2 SAMHD1 KLF7 TSEN2 NUP54 PIGO ZNF493 BMPR1A PPIL2 ATP7B PIK3R1 SYNM HLCS ADD3 TASOR AQR GJA5 DNAH11 KDM4D RAB23 C6orf62 PIK3C2G NLRX1 DENND2A CAMKK2 SAMD9L SIK2 ZMYM3 ASH1L JAG1 ZNF440 MFAP3 ZNF37A RFT1 WASHC4 INKA1 ALG10B GRHL1 RRAGA ACSF3 SMARCC2 SZT2 SLC5A6 RTL6 ARHGAP17 CBY2 KLHL20 TOR1B MDFIC TANC2 ZFYVE9 PMS2 TMC7 MLH1 ENC1 MTUS1 ZBTB47 SCAP TANC1 FRAT1 IQCE PIEZO1 TMEM87B HSD17B1 NDST2 LPIN3 ORC2 ITPR1 HDAC11 ZDHHC13 GNPTAB ZNF747 ABCB6 PPP4R1 ZNF473 RUNDC1 CACNG8 CCDC61 PER2 ZNF616 ADO MKS1 DNMT3B TK2 ARHGAP31 ZNF566 RNF135 INPP5E TIGD6 ZNF514 ZNF292 MGAT2 ACKR3 REPS2 TRIM22 GALNT2 STEAP1B MNMIP1 ZNF701 TMEM187 ZNF629 IFI6 DHX9 KRIT1 SOX21 RHBDF2 RIF1 RRN3 PSMD1 PM20D2 ZC2HC1C SPP1 KIAA1614 CYBC1 KIAA0586 POGLUT3 VPS13C ZDHHC16 RALGAPB MCUB PPP1R13B WRN PLK4 MEGF9 RALGAPA2 GTPBP2 ZNF239 ERC1 TECPR1 AASDHPPT ZFP82 ESPL1 SYNJ2 MCM8 FAM43A PLXNA4 MGAT5 ZNF17 F8A3 TMEM67 SMG8 TMEM115 ZNF223 ZNF638 KIFBP ANXA8L1 DNMBP MTM1 KIF23 GTF2H1 API5 ZSWIM3 SUFU TIGD5 SLC29A3 HROB SLC36A1 KLHL3 SPTBN2 BBS10 PDE3B SLC35D1 ZWINT ZNF790 RSPH3 PKMYT1 NAA40 DOP1B MR1 SLC35C1 ZNF641 KCTD12 NMRAL1 COX20 NIF3L1 ZBED4 ANKRD17 ZNF311 CARD6 DMRT2 FRMD4A ZNF626 TMEM140 BRCA1 MED12 FAM13A ZGRF1 FAM187A ANXA8 CHAF1A FHDC1 TRADD VLDLR C6orf47 RTKN IFI27 HAUS5 ARHGAP10 NOX5 KCNJ15 INHBA PAFAH1B1 OXSM PDE4D ADRA1B APLN LLGL1 PRDM4 ZBTB3 ZNF654 MSRB1 FBXL14 ZNF443 DUS2 N4BP2 CDC42BPA AS3MT COPA MKI67 CBX6 GABPB2 TMEM131L FAM193A ZNF773 TRIM32 DEPDC5 HPS3 MARK1 AGO4 ALG5 BTBD6 CELSR1 AMPD3 DSN1 GALNT18 RNF128 EPHA1 FANCF ZC3HC1 SNX19 ZNF213 OIP5 ADNP SLF2 CABLES2 ZNF835 PDPR PYROXD1 CPSF6 FN1 GPAM WDR5B ZSCAN21 TMEM107 PLD1 NCOA2 CLBA1 RNF207 MTERF4 ZCCHC3 SHC3 CCDC80 RSPRY1 TMTC1 KLHL4 ATRIP OPHN1 ATG2B MAGEE1 ZNF517 TSPYL1 NTRK2 CTR9 ZNF584 NUDT12 IARS1 TDG UCN2 BCLAF3 ADCK2 IREB2 NEK8 UEVLD PI4K2B CFAP44 ZNF497 CENPE RESF1 ZNF669 WASHC3 SRRD PDGFC NTSR1 PRKACB CSTF2T SDSL KIAA0040 ARMH3 CDC42EP2 ZNF615 ZC3H7A STC1 KLHL27 PLEKHG4B MRTFB ZNF319 MTNAP1 IRAK1BP1 PIAS2 ZNF470 GOLGB1 MT-ND2 RB1CC1 ZSCAN32 PEX6 C5orf63 TMEM260 ARFRP1 HARBI1 RYK NLGN4X MTMR6 GPRIN1 JRK ZC3H4 ERBIN SAMD9 ZBTB45 ST3GAL2 ZNF28 ACAD9 PANK1 CHD7 PEX12 DGKZ CILK1 TMEM131 CCS CEP78 RNF213 NFATC2IP ANKFY1 SLX4 SNX9 SYDE1 MRFAP1L1 FIGNL1 CLOCK QNG1 TRIM33 WDR81 TMEM127 TMEM203 FHOD3 PARN UBE2J2 STING1 NOP9 ZNF285 PCNX4 SFR1 TENT5A SNX21 FAM135A SPHK2 ZNF484 KIF11 ZCCHC24 LRR1 ZNF490 DNAJC5 JHY MAP4K3 FAT4 PRR14L ZNF48 ALG8 ZNF492 STK10 TMEM44 IFNAR1 PRDM1 BLOC1S3 RASEF UROS FZD1 NCOA6 TAF15 PSKH1 MED23 TBCC RASSF2 SPATA31H1 GRB10 ZMYND11 RWDD2A NIBAN2 MRM1 TYSND1 UBR1 NDUFAF8 ZNF268 FLRT2 FRMD3 B4GALT7 ANAPC4 ZBTB12 XPC SIRT5 ZNF549 BRD10 KDM3B USP25 MTCH2 ADGRL3 ARHGAP24 INTS6 CD86 GRHL2 IRF2BP1 FOXL1 ZNF202 UBTF ALPK3 TMEM254 PRIMA1 ZNF618 LRSAM1 TENM4 EID1 PUS7 ARHGEF40 ATG10 ATG7 CYP2R1 ZNF611 PCYT2 NAGK LDLRAP1 IFI44L DAAM1 LIG1 ZSCAN30 DCLRE1A POFUT1 MRPL16 RHOBTB1 ANKRD28 EGLN1 SEMA4D ZBTB6 TRIM56 CHD8 HAS2 SH3TC2 U2SURP ZFP69 RMND5B ASF1B MRM3 CDCP1 ZNF320 CCDC121 RHNO1 RP1L1 TAOK1 DTX3L MIGA1 GREM1 XDH LOXL2 CSGALNACT1 ZSWIM1 NEK7 AIFM3 ATAD5 ASH2L ORAI3 ATP13A2 ZNF43 RIOX2 ZNF510 TRIM45 SOX4 ZDHHC14 DUSP18 XYLB HPS5 UCK1 KCTD21 CLN5 ALDH3B1 PALB2 AMER1 SUV39H1 RNF145 CDK5R1 KMT2E TUBGCP5 RIMKLA APCDD1L DSG3 FUT3 CA9 USP40 PELI3 CEBPA KIF3A MED7 ATXN7L1 NCKAP5 ZNF658 PIGV TLCD3A TIRAP TDRD7 MBD3 PRDM11 KNTC1 IQANK1 JADE2 HFE THAP6 RDH14 RTEL1 TRDMT1 ZNF607 JPH2 MCM9 MOCOS COIL ZSCAN12 ANGPTL2 FBH1 FASTKD3 SHROOM4 NACAD KANK1 PWWP3B CASP8AP2 MTFMT SLK APOLD1 TLNRD1 KRCC1 RASSF10 ARHGEF37 PAXIP1 DZIP3 SEC14L2 PIH1D1 SAMD13 SALL2 DDI2 ZNF761 ZSCAN26 KANK2 C12orf43 HIVEP3 LNPEP ARHGAP27 PKD1L1 ZNF485 PPP1R3B SLC23A2 IFT172 TIGD2 RANBP6 PUS7L PTPRR NIBAN1 PFKL DCAF8 FBXO48 ZNF3 ZNF865 LMAN2L SLC52A3 RLF ZNF45 ZNF224 CHDH TBC1D13 FMN1 CEMIP2 SNX25 CYB5R5 IGSF9 MRPS6 E2F8 TMEM177 CDAN1 CARF UNG RPP25 MESD PURB HILPDA THAP5 ZNF764 KCTD18 KDM2B PITX2 TACO1 MAP3K4 TRMT1L MAVS RPRD2 UBXN10 RBBP9 ZNF606 TRIM69 CHPF2 ZNF266 ASB13 ZKSCAN5 SEMA6A ZNF347 PODXL PCM1 MECOM FUT4 ZNF791 RIGI MCM3 NSD1 BPTF PTCD3 DDX60L GEMIN4 VWA1 ZNF844 CEP72 STAG1 ENKUR CC2D1B GSPT2 ALDH3A2 ALG10 ZNF445 IMP3 TRUB2 PKN3 ZNF623 AP5M1 ZFP3 NMNAT1 ARHGAP12 ZNF772 B3GALT4 PGAP1 CDC27 ZNF624 MED17 SEPSECS METTL18 EHHADH SLC6A12 NUDT18 ARHGEF11 GOLGA7B ZDBF2 IFT80 MYO9A DMC1 ALDH1B1 MTMR12 CELSR2 ZNF398 ZCCHC14 MATCAP2 COQ8B PDE8A VPS36 TRIM68 GDPGP1 SIRT3 ARSL GPR161 D2HGDH RBM17 PHTF1 CTSV RFX7 SLC35A4 ADAM17 CEACAM6 TMEM186 CHD9 ITGA5 EXOSC6 ZBED1 SLC16A9 ZNF552 ZNF653 WASHC5 TBCK SAP30BP GLB1L2 KIAA0753 FSTL4 TLR6 RAPGEF6 RBM12B RAB36 TEX264 NUDT19 TGS1 ZNF845 LPAR5 SPRN PHLDB1 INTS14 MYO10 VPS33B BHLHE41 MTERF1 STK25 USF3 TMEM184A LRRC4 ITGB6 ZSWIM4 COX19 TANGO2 ADAM23 MCC SPC24 FECH AKAP10 MTR RASA2 IDE CORO2B HDDC3 CLK2 SNUPN RRAGC FICD ANKRD52 IQCC TRIM65 PDK3 GMFB EPM2AIP1 SLC2A10 AGR2 VAV2 ZNF354C BRCC3 KNL1 SMIM19 HGSNAT FOXE1 POU3F1 ZNF416 MPDZ SETD2 TLCD1 ELP6 CHST14 CHST3 MBLAC2 ARSD NKX3-1 MAGEF1 POLI ZNF775 LRFN3 ZNF221 PACSIN3 IL7R ADAT1 DISP2 GCC2 PYM1 HASPIN ZNF69 PTPDC1 SHISA2 TRIOBP FN3KRP RAG1 STRA6 ACOX3 EXOC1 S1PR5 APOL6 PRKD3 ZNF100 PRMT2IP KCNN4 MTMR9 KIF13A FAM120B CPLANE2 PPP1R3D DCP1B LMLN ZNF888 PPP2R3A SEPHS2 OSGEP RPS6KA6 DCAF6 SLC2A3 DYNC2I2 IFIT1 ZNF554 CES2 ICMT FZD8 ARID5B AP2A2 PLEKHG1 ZNF14 HPDL ENOX2 VPS4B ARAP2 PARP14 ACCS GPR68 DIP2A TUBB6 ATP5MF-PTCD1 RNF31 ZC3H12C ASL SLC2A12 C2CD4A UBA3 ZC3HAV1L ITPRIPL1 APBA1 DHX32 TMEM165 GSDMC CCHCR1 SAYSD1 TMEM62 CCDC127 SRD5A3 ZNF415 SPTLC3 DNAAF10 INTS7 ZSCAN22 UACA SH3GLB2 SLC35A5 ZBTB42 PAPPA ZNF778 ATXN7L3B SLC1A6 ZNF200 NRIP1 PRKG2 SNRK ANTXR2 TRIP11 ZNF260 TNFRSF19 USP9X CLCN4 CCDC8 ZNF469 CDPF1 FEN1 SLC38A1 DTL ABTB3 ZNF518A DSEL ZFHX3 DHX58 PPP1R10 FAM120AOS RIPK1 ZNF776 KIF27 MAPKAPK3 QSOX1 TIMM22 MBTPS2 VPS18 BCDIN3D ZNF155 EHD3 DGCR8 PLEKHA5 SLC37A1 ARHGEF9 MCM6 ENTPD6 POLA2 PAQR8 CEP104 PIK3C2B ZBED8L NSF CTC1 ARHGAP21 GREB1L BIVM NRG4 GTF2H3 ANK3 ZHX3 ETAA1 MEPCE USP54 BICRAL PRR5L WDR11 SLC25A46 MYH15 ZFP90 NAV1 TTF2 GAS2L1 WNT16 ZNF774 PMEPA1 RNASEL AMACR DENND6A CHRM3 SMARCAD1 ZNF324 ZNF436 OTUB2 MTMR10 TIMELESS CERK RFWD3 MPI HELZ ZKSCAN3 LPIN2 CMTR1 POLQ ZNF274 SFI1 ZKSCAN2 UTP14C TRIM25 TLR4 PCDHGA1 GPATCH8 MYCL KLHL9 VPS39 FEZ2 TRIM26 PPFIBP2 LY75 RECQL5 FNDC10 ERCC4 ZNF543 BROX BRD3OS PRMT2 KIAA1586 DHRSX NME6 CSTF3 C19orf12 ATP13A1 ZNF225 ZBTB1 NEMF AASDH GOLGA1 EVA1A NDST1 HIVEP1 ACO1 CCDC97 PDLIM7 SNCAIP LHX1 CASP14 DTD2 SHMT1 MCM5 CRYBG2 ZNF275 ACADM RBBP8NL GALNT4 GIT2 ZNF587B MX2 PGBD4 IFIT3 TEDC1 ZNF132 UTP4 SYK KIAA0232 TRMT6 BMP2K LRIG3 SLC35F6 ZSCAN20 MAT2A SLC6A14 SLC1A4 ZSCAN25 CCNG2 PLPP6 PRR5 ZC3H6 ALKBH4 SSBP2 HGH1 ABCB10 PCDHGA2 NAIF1 CYREN DIP2C CC2D1A FAR2 KCNMA1 APBB2 RASAL2 AGL SMO TMEM17 CELSR3 FRK PTPA PPIP5K1 ABLIM3 ZNF382 TBC1D22A ZNF19 SEMA4F TNS4 TUT7 ATL3 UBL4A ZNF879 MAP3K1 BICDL2 LIMCH1 POP4 THEM4 ABHD15 PTK2B KIF15 PSD4 CHAF1B DBNL MAST4 TSPYL4 INO80 TMEM144 VTCN1 TECPR2 ZNF564 HMMR TCF7 ZNF395 WDR54 CGN FILIP1L UBLCP1 ELMOD2 MTHFSD STON2 APPL2 RNF170 C17orf100 ST8SIA4 ARHGEF39 CCN4 LZTR1 GALNT6 ZNF501 B4GALT6 PCLO TRNP1 RIC8A CLEC18A CLIC6 MXRA5 CAPNS2 ZNF253 SEMA5A ZNF518B LENG9 ZNF563 SMARCAL1 EDNRA ZNFX1 VPS52 TMTC3 RPAP1 SLC25A10 ZNF397 CSF1R AGPAT5 TRIP13 FKBP15 SPPL2A DMXL1 GMPPB CABLES1 THRB MAP4K5 DBR1 POC1A MYORG TTI1 ZIK1 CEP128 MMP16 GBP6 SDAD1 SLC26A2 GBE1 SLC24A1 CNIH3 PAPOLG NBPF10 ADPRS PPP1R8 ZNF148 LYRM2 TOMM40L SLC16A13 SETD7 CCDC174 ZNF429 FASTK IFIT5 TTC31 ARHGAP32 ZNF792 FLRT3 SNX4 DENND1B ZNF813 DNAJB12 STAMBP FCHO2 SERTAD4 SCLT1 FAM220A OAS3 PANX1 ZNF79 CCNY ST8SIA6 PHF23 PLAGL2 RTF1 KNOP1 ZNF135 QRICH1 RNF32 TSC2 GATD1 TM4SF18 EXOC6 HRCT1 ZFP30 DNASE1 L3HYPDH
